Paper: PMC11872092
Gene lists read by software from the paper's tables and supplementary files (Rummagene). Names were converted to human gene symbols, whatever the organism studied; row order is not kept.

Column: ijn-20-2475.nxml-Table_1-Variable
Genes (5): BDNF EGF FGF2 GDNF GFAP
